Paper: PMC12757250
Source: Rummagene, which extracts columns of genes from supplementary tables. Genes are given as human symbols even where the study used another organism, and not in the table's order.

Column: fmed-12-1704873.nxml-TABLE_2-Targets_name
Genes (20): AKT1 BCL2 CASP3 CCND1 CTNNB1 EGFR ESR1 IFNG IL1B IL6 JUN MAPK1 MAPK3 MYC NFKB1 RELA SRC TLR4 TNF TP53

Column: Table_1.xls-Sheet1-Target
Genes (105): ACHE ADRB1 ADRB2 AKT1 ALOX5 AR BAX BCL2 BCL2L1 BIRC5 CASP3 CASP8 CASP9 CAV1 CCL2 CCNA2 CCNB1 CCND1 CD40LG CDKN1A CHEK1 CHEK2 CHRM3 CHUK COL1A1 COL3A1 CRP CTSD CXCL10 CXCL2 CXCL8 CYP1A1 CYP1A2 CYP3A4 DPP4 E2F1 EGF EGFR ERBB2 ERBB3 ESR1 F3 F7 GJA1 GSK3B GSTM1 GSTP1 HIF1A HMOX1 HSPB1 HTR2A HTR3A ICAM1 IFNG IGF2 IGFBP3 IKBKB IL10 IL1A IL1B IL2 IL4 IL6 INSR IRF1 KDR MAOB MAPK1 MAPK14 MAPK8 MET MMP1 MMP2 MMP3 MMP9 MPO MT-ND6 MYC NCF1 NCOA2 NFE2L2 NFKBIA NOS2 NR1I2 NR1I3 ODC1 OLR1 OPRM1 PARP1 PIK3CG PLAT PLAU PON1 PPARA PPARG PRKCA PRKCB PTEN PTGS1 PTGS2 PYGM RAF1 RASA1 RB1 RELA

Column: Table_1.xls-Sheet1-Target_1
Genes (105): ABCA1 ABCB1 ABCC1 ACP1 ADA ADIPOQ ALDH2 APOB APRT BDNF CA2 CAT CD14 CDK1 CDK2 CDK4 CETP CHAT COL1A2 CPQ CTNNB1 CYCS EGR1 EIF2AK2 FGF23 FOS G6PD GATM GCG GCK GLS GPT GRIN1 GRIN2A GRIN2B HAMP HDAC6 HNF1A HNF4A HP IDO1 JUN LBP LCN2 LPL LTF MAOA MAPK3 MCL1 MDM2 MTOR MTR NFKB1 NOS3 NPPA NPPB NR1H4 NR3C1 NR3C2 PAH PCNA PDX1 PECAM1 PLA2G2A PLA2G7 POMC RETN RUNX1T1 RUNX2 RXRA SCARB1 SCNN1A SELE SELP SERPINE1 SIRT1 SLC1A2 SLC1A3 SLC2A2 SLC6A3 SLC6A4 SLPI SMO SOD1 SPP1 SRC STAT1 TGFB1 TH THBD TLR2 TLR4 TNF TNFRSF1A TNFRSF1B TOP1 TOP2A TP53 TRPV1 TRPV4 UCP2 VCAM1 VEGFA VIM XDH
